Paper: PMC12240204
Gene lists read by software from the paper's tables and supplementary files (Rummagene). Names were converted to human gene symbols, whatever the organism studied; row order is not kept.

Column: cbm-22-06-549.nxml-Table_2-Target_protein
Genes (14): ACAT1, ACSL4, PGAM1, HSD17B4, PHGDH, NOP14, RNF114, AKR1C1, PKM, CTNNBIP1, NDUFA12, IGF2BP1, KEAP1, IDH1
